Paper: PMC10788715
Source: Rummagene, which extracts columns of genes from supplementary tables. Genes are given as human symbols even where the study used another organism, and not in the table's order.

Column: jcav15p0990.nxml-Table_3-Hub_miRNA
Genes (5): COL1A1, FGB, FGG, PLAU, THBS2
